Paper: PMC9454230
Gene lists read by software from the paper's tables and supplementary files (Rummagene). Names were converted to human gene symbols, whatever the organism studied; row order is not kept.

Column: 12943_2022_1646_MOESM2_ESM.xlsx-Sheet_1-EGFR-mediated_EMT
Caption: DEGs of the EGFR-mediated EMT signature with the MSigDB EMT hallmark and the pEMT [**1**]  Additional file 2: Supplementary Table 1. EGFR-mediated EMT
Genes (164): ACADVL, ACOT7, ADGRL2, ADIRF, AHNAK2, ASPH, ATP2B4, BAIAP2L1, BIRC5, BLM, BLMH, C19orf33, CAB39, CALB2, CCDC34, CCDC80, CCNA2, CCNB1, CCNB2, CCP110, CD44, CDC20, CDCA2, CDCA8, CDK1, CHEK1, CILK1, CORO2B, CPAP, CPEB4, DCP2, DDIT4, DEPDC1B, DGKA, DLK2, DVL1, DYNLT3, EHBP1, EIF5, ERCC1, FADD, FGFBP1, FKBP1A, FOXM1, FSCN1, FXYD5, GABBR2, GINS1, GPR153, GPSM2, GTSE1, HMGA1, HMGB2, HMGB3, HMGN3, IDS, IFT56, INTU, ITGB4, ITPR3, JUP, KCNK2, KIF15, KIF20B, KIF2C, KIFC1, LAMA3, LAMB3, LAT2, LDHA, LIG1, LIN52, LYPLA1, MAP3K3, MAPK13, MAPK6, MBNL3, MCM10, MCM3, MCM7, MICAL1, MMP1, MND1, MNS1, MPV17, MSN, MSRB3, MTF2, MTUS1, MYBL2, NCAPD2, NCEH1, NEDD9, NFIB, NT5E, NUAK1, NUF2, NUP43, PDE2A, PDE7A, PEG10, PIGS, PINK1, PITPNC1, PKD2, PKP4, PLEK2, PLEKHB2, PLEKHG5, PLIN3, PLK1, POMP, PPT1, PRDM11, PRELID2, PTAFR, PTK6, PXMP2, RAB11A, RAB3B, RAC2, RAD51AP1, RALB, RBBP4, RCCD1, RNF149, S100A10, S100A11, SCARA3, SEC14L1, SEMA3D, SERPINE2, SH3BGRL3, SH3KBP1, SHANK2, SHC1, SLC35B4, SQSTM1, STMN1, STRAP, TACC3, TCF7L1, TIMELESS, TIMP1, TK1, TMBIM1, TMSB10, TNNT1, TPGS2, TPX2, TRIM29, TROAP, TRPS1, TYMS, UBE2H, UBE2R2, USP1, USP31, VAT1, WDR90, WNT7B, ZC2HC1A, ZNF185, ZNF704

Column: 12943_2022_1646_MOESM2_ESM.xlsx-Sheet_1-pEMT_Puram_et_al
Caption: DEGs of the EGFR-mediated EMT signature with the MSigDB EMT hallmark and the pEMT [**1**]  Additional file 2: Supplementary Table 1. EGFR-mediated EMT
Genes (99): ACKR3, ACTN1, ANXA5, ANXA8L1, APP, ARPC1B, BMP1, C1S, CALU, CAV1, CAVIN3, CD63, CD99, CDH13, COL17A1, COL1A1, COL4A2, COL5A2, COPB2, CXCL14, DHRS7, DKK3, DSG2, ECM1, EMP3, ESYT1, EXT2, F3, FHL2, FKBP9, FRMD6, FSTL1, FSTL3, GALNT2, GJA1, GSDME, HERPUD1, HTRA1, IGFBP3, IGFBP7, IL32, INHBA, ITGA5, ITGA6, ITGB1, ITGB6, LAMA3, LAMB3, LAMC2, LGALS1, LTBP1, MAGED1, MAGED2, MFAP2, MMP1, MMP10, MMP2, MPZL1, MT2A, MYH9, NAGK, NMRK1, OCIAD2, P3H2, P4HA2, PDLIM7, PDPN, PLAU, PLOD2, PLOD3, PRSS23, PSAP, PSMD2, PTHLH, PTK7, RABAC1, SEC13, SEMA3C, SERINC1, SERPINE1, SERPINE2, SERPINH1, SLC38A5, SLC39A14, SLC7A8, STON2, TAGLN, TAX1BP3, TGFBI, THBS1, TIMP3, TMED9, TNC, TNFRSF12A, TNFRSF6B, TPM1, TPM4, TPST1, VIM

Column: 12943_2022_1646_MOESM2_ESM.xlsx-Sheet_1-MSigDB_EMT_hallmark
Caption: DEGs of the EGFR-mediated EMT signature with the MSigDB EMT hallmark and the pEMT [**1**]  Additional file 2: Supplementary Table 1. EGFR-mediated EMT
Genes (200): ABI3BP, ACTA2, ADAM12, ANPEP, APLP1, AREG, BASP1, BDNF, BGN, BMP1, CADM1, CALD1, CALU, CAP2, CAPG, CCN1, CCN2, CD44, CD59, CDH11, CDH2, CDH6, COL11A1, COL12A1, COL16A1, COL1A1, COL1A2, COL3A1, COL4A1, COL4A2, COL5A1, COL5A2, COL5A3, COL6A2, COL6A3, COL7A1, COL8A2, COLGALT1, COMP, COPA, CRLF1, CTHRC1, CXCL1, CXCL12, CXCL6, CXCL8, DAB2, DCN, DKK1, DPYSL3, DST, ECM1, ECM2, EDIL3, EFEMP2, ELN, EMP3, ENO2, FAP, FAS, FBLN1, FBLN2, FBLN5, FBN1, FBN2, FERMT2, FGF2, FLNA, FMOD, FN1, FOXC2, FSTL1, FSTL3, FUCA1, FZD8, GADD45A, GADD45B, GAS1, GEM, GJA1, GLIPR1, GPC1, GPX7, GREM1, HTRA1, ID2, IGFBP2, IGFBP3, IGFBP4, IL15, IL32, IL6, INHBA, ITGA2, ITGA5, ITGAV, ITGB1, ITGB3, ITGB5, JUN, LAMA1, LAMA2, LAMA3, LAMC1, LAMC2, LGALS1, LOX, LOXL1, LOXL2, LRP1, LRRC15, LUM, MAGEE1, MATN2, MATN3, MCM7, MEST, MFAP5, MGP, MMP1, MMP14, MMP2, MMP3, MSX1, MXRA5, MYL9, MYLK, NID2, NNMT, NOTCH2, NT5E, NTM, OXTR, P3H1, PCOLCE, PCOLCE2, PDGFRB, PDLIM4, PFN2, PLAUR, PLOD1, PLOD2, PLOD3, PMEPA1, PMP22, POSTN, PPIB, PRRX1, PRSS2, PTHLH, PTX3, PVR, QSOX1, RGS4, RHOB, SAT1, SCG2, SDC1, SDC4, SERPINE1, SERPINE2, SERPINH1, SFRP1, SFRP4, SGCB, SGCD, SGCG, SLC6A8, SLIT2, SLIT3, SNAI2, SNTB1, SPARC, SPOCK1, SPP1, TAGLN, TFPI2, TGFB1, TGFBI, TGFBR3, TGM2, THBS1, THBS2, THY1, TIMP1, TIMP3, TNC, TNFAIP3, TNFRSF11B, TNFRSF12A, TPM1, TPM2, TPM4, VCAM1, VCAN, VEGFA, VEGFC, VIM, WIPF1, WNT5A

Column: 12943_2022_1646_MOESM2_ESM.xlsx-Sheet_1-Overlapping_genes_EGFR-EMT_vs_EMT_hallmark
Caption: DEGs of the EGFR-mediated EMT signature with the MSigDB EMT hallmark and the pEMT [**1**]  Additional file 2: Supplementary Table 1. EGFR-mediated EMT
Genes (7): CD44, LAMA3, MCM7, MMP1, NT5E, SERPINE2, TIMP1

Column: 12943_2022_1646_MOESM2_ESM.xlsx-Sheet_1-Overlapping_genes_pEMT_vs_EMT_hallmark
Caption: DEGs of the EGFR-mediated EMT signature with the MSigDB EMT hallmark and the pEMT [**1**]  Additional file 2: Supplementary Table 1. EGFR-mediated EMT
Genes (36): BMP1, CALU, COL1A1, COL4A2, COL5A2, ECM1, EMP3, FSTL1, FSTL3, GJA1, HTRA1, IGFBP3, IL32, INHBA, ITGA5, ITGB1, LAMA3, LAMC2, LGALS1, MMP1, MMP2, PLOD2, PLOD3, PTHLH, SERPINE1, SERPINE2, SERPINH1, TAGLN, TGFBI, THBS1, TIMP3, TNC, TNFRSF12A, TPM1, TPM4, VIM

Column: 12943_2022_1646_MOESM4_ESM.docx-0-Gene_ID
Caption: major cellular pathways, allowing to compute pathway activity scores from bulk and scRNA-seq datasets [**3**]  Additional file 4: Supplementary Table 3. Gene expression correlation with ITGB4 in the HPV-negativeTCGA cohort. Batch correlation analysis identified correlations of geneexpression with integrin beta 4 (ITGB4). Gene ID, Spearman correlation, andp-value are indicated for the top ten positively (co-regulated) and negativelycorrelated genes (counterregulated)
Genes (19): AFF3, CA5B, CARD10, COL17A1, CREG1, EID3, GJB3, GULP1, ITGA3, LAMA3, LAMB3, LAMC2, METTL9, PXN, REPIN1, SUSD4, TNS4, VAV2, WDSUB1

Column: 12943_2022_1646_MOESM5_ESM.xlsx-GSE21483-SCC1_Cet_Sensistive_versus_1Cc8_Cet_Resistant
Caption: 0.05 following Cetuximab treatment in the sensitive HNSCC cell lines SCC1, SCC6 and SCC25 (GSE13752**4**)  Additional file 5: Supplementary Table 4. SCC1 cell line: DEGs overlapping with EGFR-mediated EMT signature
Genes (22): BLMH, C19orf33, CCNB2, CORO2B, DGKA, ERCC1, FSCN1, HMGA1, IDS, INTU, ITGB4, MICAL1, MNS1, NCEH1, NT5E, PEG10, PLEKHB2, PLIN3, RAB3B, SQSTM1, TRIM29, UBE2R2

Column: 12943_2022_1646_MOESM5_ESM.xlsx-GSE137524-SCC1_cell_line_DEGs_overlapping_with_EGFR-mediated_EMT_signature
Genes (59): ACADVL, AHNAK2, ATP2B4, BIRC5, BLM, CCDC34, CCNA2, CCNB1, CCNB2, CDC20, CDCA2, CDCA8, CDK1, CHEK1, CPAP, DEPDC1B, FGFBP1, FOXM1, FSCN1, GPSM2, GTSE1, HMGB2, ITGB4, KIF15, KIF20B, KIF2C, KIFC1, LAMA3, LAMB3, LIG1, MCM10, MCM3, MCM7, MICAL1, MND1, MNS1, MSN, MYBL2, NCAPD2, NT5E, NUF2, PLK1, PRELID2, RAB3B, S100A10, S100A11, SERPINE2, STMN1, TACC3, TIMELESS, TK1, TMBIM1, TMSB10, TNNT1, TPX2, TRIM29, TROAP, TYMS, USP1
